Paper: PMC9357363
Source: Rummagene, which extracts columns of genes from supplementary tables. Genes are given as human symbols even where the study used another organism, and not in the table's order.

Column: CPR-55-e13218-s001.docx-0-Transcript
Caption: For further methodological details, please also refer to the **Supporting Information S1**  Appendix S1: Supporting Information  Click here for additional data file
Genes (5): AFP, GAPDH, GATA4, NKX2-5, PAX6
